Paper: PMC10927567 (part 1 of 5)
Gene lists read by software from the paper's tables and supplementary files (Rummagene). Names were converted to human gene symbols, whatever the organism studied; row order is not kept.

Column: 41592_2024_2181_MOESM3_ESM.pdf-15-SNRPC
Genes (7): SNRPD2, SNRNP70, SNRPD1, SNRPD3, SNRPF, SNRPG, SNRPE

Column: 41592_2024_2181_MOESM3_ESM.pdf-16-Unnamed_0
Genes (7): SNRPD3, SNRPD2, SNRPD1, SNRPE, SNRPA, SNRPB, SNRPC

Column: 41592_2024_2181_MOESM4_ESM.xlsx-Dataset_1-Unnamed_6
Genes (1535): ESRP1, WBP4, EIF4A1, EIF1, PRRC2A, PPP4R2, NUCKS1, RNF114, RPS3A, PURA, SERPINB12, GOLM1, R3HDM1, NOL10, WDR33, SUMO1, VDAC2, DDX23, EXOSC10, HMGN4, ILF3, RPP25L, CDH13, CREB1, PPP1R11, CCT3, ZNF706, MBNL1, CAPZA1, YWHAB, POLR2I, THOC2, FMR1, RBM17, TPP1, SMARCA4, ZC3H11A, CLTA, LPP, SART1, AKAP12, ZYX, SNRNP27, RBM14, ALYREF, CLSPN, PRPF19, PDCD11, BYSL, RAB13, CPD, PYGL, PSMA3, CALML5, RPL35A, SMARCA5, LAMB1, ERP44, PWP2, PHGDH, NMT1, RPS5, LDHA, SNRPC, H1-10, RPL5, ZNF326, SOX9, HNRNPDL, STEEP1, SARNP, PLEC, CSTF2T, TPT1, DKC1, SRRM2, PSIP1, BCL9L, CACTIN, HSPE1, ACAP1, ENAH, GSR, TMA16, RPS16, TNFRSF10C, LRPAP1, CHAF1A, USP5, CLNS1A, TCF25, TOP3B, SAFB, CDA, PUM1, ITGAV, CAPN1, NOP2, NPM3, U2AF2, SUPT16H, ATOX1, APP, ST14, HTATSF1, WDR46, COX5B, MOV10, PELO, SRP9, ASNS, DENR, CDC37, NPM1, ZNF428, SUMO2, CFDP1, SNRPD3, SYPL1, GLO1, SRSF7, DDB1, PABPC4, TRA2B, RBMS1, EMD, LEO1, TNRC6B, ZNRD2, PARP1, ANP32A, RRP1B, SUPT5H, HNRNPUL1, PNP, CD2AP, PDCD5, STK39, PAFAH1B1, HOXB8, CIRBP, STT3B, TBL2, EEF1D, CCNL2, RPL19, PUS7, PKP3, SF3A1, SORD, DDX56, LARP4B, MRPL43, SLC12A2, FEN1, GOLM2, GPATCH8, EEA1, SCAF11, TBL3, OTUD4, GPKOW, PTK7, NAA15, TBCB, AVEN, TANK, PDLIM2, C12orf43, STAM, HNRNPA0, UHRF1, HP1BP3, RAI1, FBXO2, PPP1R18, CANX, CTNND1, HSD17B10, LRRC59, STRAP, ELAVL1, HSPB1, AKAP17A, CDCP1, DAXX, CLU, EIF3L, MISP, AK2, SP6, PTTG1IP, G6PD, SLC4A1AP, ANP32B, RPL9, PPP2R2A, NGFR, ABCE1, HSPD1, IQGAP1, PFDN4, S100A4, ELOA, PUF60, PLIN3, APEX1, EEF2, NRGN, PRPF6, NSFL1C, BANF1, HMGN2, BUB3, CCNL1, TPR, DNAJC7, RPL18, NDE1, TCEAL4, NDUFA7, MT-CO2, CNPY3, ERAL1, NUDC, SLC3A2, RACK1, TRIP12, HNRNPR, CADM4, ACTG1, SLC29A1, NKRF, DDX42, VTA1, UBE2L3, ISCU, CDC73, MRPL32, NOC2L, GNL3, RCC2, HEXIM2, H4C1, SLBP, ATP1B1, RDX, CAPZB, RPS11, PSMC2, NT5E, LDLR, DHX30, PDIA5, RBM39, MTDH, SNRPF, MARCKSL1, ZC3H13, UTP3, PAF1, CEBPZ, WDR36, FAU, FXR1, CCT6A, HNRNPC, C12orf57, M6PR, NACA, COIL, ING1, NUCB1, TRAP1, PDS5A, PFKP, NUP62, PPIG, ATG9A, H1-0, RPL37A, GRSF1, RNF13, ECE1, AP3D1, JMJD6, PHF6, SURF2, MCM2, ATP1A1, ZCCHC9, KRT18, UTP14A, NICOL1, DNAJC9, UPF1, PPHLN1, MATR3, RPL27A, WDR77, THRAP3, RPL13, RPA1, PRPF8, RARS1, RANBP3, UQCRH, POP1, TENT4B, VGF, LRRFIP1, MDC1, PCM1, MCAM, ESS2, SRSF6, PTGFRN, FUBP3, TSR1, RPS9, XRCC6, KHSRP, HSPA9, UTP15, TERF2IP, MBD2, SRRT, DYNLL1, KPNB1, RPS4X, SRRM1, CTTN, NHERF2, PTBP3, RPL23, KLHDC4, ANXA5, NOC4L, HDGF, ESD, EREG, LMNB1, GTF2F2, PYM1, SPEN, CAT, GOLIM4, SRP14, HMGB3, UBQLN1, TNPO1, CWC15, GDF15, DCAF13, ATAD2, LMNA, DNAJB1, LUC7L, PCNA, TMPO, EDF1, SNU13, CD109, RPS12, NOP16, AREG, RAB7A, TNRC6A, TAF15, PTDSS1, RPS13, MET, S100A7, LAS1L, PPP1CB, PSAT1, RBBP7, U2SURP, C1orf35, ILF2, RBM10, RAD23B, CHORDC1, LMNB2, PRPF31, PHF5A, RBM12B, ATP5PF, PURB, MAK16, RPS25, UTP18, MTAP, ACTBL2, MRPL3, MTREX, PPIA, FSTL1, PPM1G, KPNA2, C9orf78, SF3A3, DDX10, NIFK, EIF4E, RBM6, ZFAND5, CLASRP, CORO1B, RNPS1, LAD1, ABCC1, MRPL12, FTSJ3, ATXN2L, RFC1, WDR43, KPRP, KRI1, ZC3H4, BAG3, PHRF1, EAF1, NGDN, METAP1, SHTN1, ZFP91, NARS1, CARS1, PHPT1, PAWR, F11R, RBMX, G3BP2, CNN2, HSP90B1, FRG1, CHD1, PGRMC1, CCT2, PLXNB2, ERO1A, PRRC2B, UBE2M, NSRP1, CWC25, NUP210, RBM22, HARS1, SERPINH1, HNRNPU, RBM25, UBA1, MIF, KITLG, SDF4, ASAH1, SNRPD1, DNAJC8, ATRX, CEP170, HNRNPH1, SH3GL1, GGCT, FSCN1, ARHGEF2, S100A14, CALU, GAA, YAP1, DNAJC21, HYOU1, SNRPA, EIF3J, CIAPIN1, IWS1, DSG1, PPL, RPS23, SSR3, LGALS3, ITGB5, PCBP2, CCT8, TIMCC, GPATCH4, KRR1, RRS1, MSLN, EEF1A2, PEBP1, GNL3L, AARS1, SCAF1, SMN1, SMNDC1, ALDH9A1, ARK2N, TRIM44, EPRS1, HABP4, TUBA1B, UTP25, BOP1, SOD1, FKBP1A, VDAC1, PNISR, SRSF1, PHAX, GMFB, TJP1, C19orf33, CXADR, CHERP, COPA, PGK1, EIF5, NHP2, RBM4, SF3B1, EZR, XRN2, UTP23, NOTCH2, PFDN1, PTMS, MCM7, CLUH, CBARP, SP3, ADRM1, SUSD2, ALCAM, GPC1, ID1, LRPPRC, HIRIP3, RPL35, USO1, VCAN, DDX39B, MRPL28, HLA-A, BMS1, LTV1, MACROH2A1, EIF3B, MRPL41, ANXA11, NOL8, DSTN, IL18, RPL34, ADAR, RPL14, DDX20, ETF1, RPF2, RNF181, RNF113A, ARG1, STMN1, FARSA, MLEC, LSM7, PRDX5, SH3BGRL, NOTCH1, MSI2, ZC3H15, PJA2, MSRB2, YBX3, PSMB5, CCDC47, SYT1, GPALPP1, VCL, SUGT1, BCAM, NUP50, MDH1, EIF2S2, IGF2R, MCM6, MRPL1, CCT4, TXNDC12, ZCRB1, KIAA0319L, ZNF668, CNOT12, ARL6IP4, SRPRB, NOL7, TKT, ZCCHC7, RBM28, BBX, DDX47, SLC7A5, GPC4, PSMC1, FKBP9, MED1, KIF2A, ERBB2, RPLP2, MDH2, CNPY2, NPTN, GTF2A1, EIF4A3, CASP14, GIGYF2, LSM3, PHLDB2, ZC3H18, TPM4, CAST, API5, ZNF622, EDC4, TBCA, ITGA6, CDC42EP4, ALDOC, FIP1L1, QTRT1, CCDC50, CLPTM1, TMA7, NUCLEOLIN, GSTP1, SLC39A6, SLC19A1, ANXA3, DHX15, FKBP3, IFI30, CDK9, PSAP, NECTIN2, PHF3, GNL2, LAMC1, TOMM34, SLAIN2, UPF3B, CLINT1, EFTUD2, FKBP4, HDAC1, EFNB2, DBN1, YWHAQ, SSB, CRKL, TUBB8, RPL11, SUPT6H, FLYWCH2, NEMF, SPINT2, CMPK1, TNFRSF6B, NOB1, RAB10, ZNF787, QSOX2, LASP1, LEMD3, C1QBP, CAPNS1, MRPL37, SRPRA, EEF1B2, RNF126, PBDC1, AHCY, RCC1, MCM5, BAZ1B, SFPQ, CHMP5, EGR1, RPL28, CRIP1, RPS24, NFXL1, TRAFD1, CSPG4, ACP2, NAA10, AP3B1, HCFC1, MBD1, TUBA4A, CEP131, EIF4G1, MYL6, RO60, ITGA2, LUZP1, EPS8L2, DDX21, GYG1, RPL10A, HNRNPAB, SLC25A5, TES, JUNB, GRN, SRP72, ADGRE2, GPI, CCDC124, CASC3, SCRN1, RPL17, FKBP10, MAP7, PSMA1, ZNF384, ERRFI1, ESPN, NME1, TCERG1, HNRNPH2, GANAB, ZNF503, ETFB, MPZL1, LAMTOR1, LSM12, PES1, RRP1, EFNB1, CELF1, MARCKS, PDAP1, CCDC59, SPAG7, RPL24, WDR1, CTSC, S100A16, NUDT5, GCSH, SYNCRIP, TXN, HDLBP, AKAP8, GMPS, ABCF1, TMSB10, ZSCAN26, HLA-C, DDX18, SNRPE, CALD1, BRIX1, TRIP6, USP10, CNBP, PSMB3, GOT1, BRD4, NMD3, ZFR, TGOLN2, ACOT7, RSL1D1, CTR9, RAB5C, VASP, SLC25A3, DCD, NASP, RSRC2, ARHGDIA, TXNDC5, S100A11, RNASET2, SRSF3, ACAT1, FDXR, ZRANB2, JUND, PPP1R14B, CD59, FOSL1, RRP12, GPBP1L1, RUVBL2, EFHD2, PGAM1, ANP32E, PFDN2, DDX27, LGALS1, PPIB, DKK1, ITGA5, RBMS2, SNX27, PSMB6, SCAF8, GAPDH, HNRNPL, CRABP2, STX7, SLC2A1, SEC63, OGFR, TMED10, HNRNPUL2, MRPL45, RAB14, ZNF629, SPRY4, BSG, ZFP36, DDX5, PQBP1, MFAP1, BOLA1, EWSR1, H3-7, NAP1L4, JAG1, UBXN7, ATP5PD, RPL31, HMGN5, CPOX, YTHDC1, EHMT2, PRPF38A, ITGB1, ZNF768, SDHA, PRPF40A, TXNDC17, NOLC1, OCLN, PSMC4, IARS1, BUD13, ZC3H14, RANBP1, DNAJA1, MYBBP1A, AKR1A1, UBAP2, DDX24, RBFOX2, RPLP1, PARN, RPL27, ABCF2, YWHAE, MAGEB2, C5orf24, PXN, NOAZFP, MVP, FUBP1, NOP14, FAM168B, CRIP2, DSP, NPEPPS, DPF2, NUDT9, PRCP, TRIM25, PRMT1, LIMA1, RPS14, GLG1, RPSA, CKAP4, NSUN5, HMGA1, BUD31, PLCB3, COX6B1, DCBLD2, PPA1, UBAP2L, PRKDC, TPX2, PCDH1, POLR2A, GTSF1, PIN1, RTCB, EPCAM, POLR1E, LRP8, ELOB, S100A6, MAFF, CAP1, ZFAND2B, TFAM, TNFRSF10D, AIMP2, CDK12, TRIM28, LSM5, NAT10, CBX5, RPL10, HNRNPF, CHTOP, DNAJC2, AK1, TPD52, COL6A2, RPL13A, PSMC3, PPIL4, PRCC, PPP3CA, RPL26, RPN1, CHAMP1, LAMP1, VDAC3, ZNF638, HERC5, CTCF, RAB8A, HSPA4, LSM4, FAM3C, SNW1, SSRP1, ACIN1, DNMT1, GTPBP4, PEX14, CRELD2, CDV3, SRSF11, PPID, DHX9, RPL21, LUC7L3, NHSL3, IGFBP2, SF1, FHL1, CTSD, UBE2O, SH3KBP1, KIF5B, SAP18, POLE3, ERP29, CBX3, PDCD4, LGALS3BP, NOPCHAP1, RPL6, PINX1, ISG20L2, PCNP, ALDOA, CTNNB1, PSMD4, SS18, TAF10, TOR1AIP1, SSBP1, SNRPD2, SRSF10, EIF6, TPI1, VCP, SRSF2, NAP1L1, EIF2A, VGLL4, PACSIN2, RPS15, HSPA8, PRDX6, MRC2, RBM3, NPC2, FBL, EIF3D, PHB1, CHD2, CPNE3, PRDX3, TRA2A, CFL2, RTN4RL2, DNTTIP2, PDIA3, CARHSP1, RPL32, AFF4, SREK1, CACYBP, GNL1, CTSB, HMGA2, ZNF207, DDX52, GCN1, MEPCE, FLNB, GTF2F1, PPP1CA, WARS1, CAAP1, SQSTM1, SEC16A, RSF1, PTBP1, CPSF6, CFL1, CHTF8, ANKRD17, MSN, ATP5IF1, NOP56, RPS3, ATP2A2, MANF, TOX4, HNRNPH3, ADAM10, NHERF1, YWHAG, SERPINB3, MRPS30, HNRNPA2B1, MTPN, SF3B2, EIF3A, RAB2A, BRD2, PROCR, KHDRBS1, BID, DCTPP1, LSM14A, CLTB, TUBB, MRPS5, ZNF185, ZNF280C, NOM1, MRPS9, HMGB2, TRIR, MKI67, SART3, ADAM15, SEC61B, APEH, NUSAP1, EIF5B, AIMP1, RBM34, DEK, FAT1, HINT1, GPX1, ASPH, LRRC47, POLR1G, RPS21, COA7, PCBP1, PSMD9, SURF6, TMEM237, FAM168A, PTMA, NSA2, EEF1G, MPHOSPH8, EPHA2, ATP5F1A, UTP11, MPHOSPH10, ACP1, CDKN2AIP, SORL1, PRRC2C, LGMN, RAMAC, DSG2, FOLR1, SAFB2, TMF1, PAK2, RPS15A, HDGFL2, STAU1, SFN, RRP15, CSTB, WDR75, RPL12, EIF2S1, PDIA4, CKB, KTN1, ZFAND1, PCMT1, CCDC137, PPAN, RPS28, SAP30BP, VARS1, GLRX, RBBP6, GON7, CYCS, NCBP3, CARMIL2, PABPN1, BAG4, LUC7L2, MRPL15, ESF1, CD276, RHOA, SPATS2L, CCAR2, ZC3H6, IPO5, TARDBP, AKAP8L, ZC3HAV1, SPOUT1, DDX31, PRP4K, GNB2, SERBP1, S100A9, TLN1, C1orf174, CWC22, RBM8A, TNFRSF10A, PRDX1, EDC3, CUTA, RPL15, LAMA5, RPL29, BCAS2, RRBP1, CSPP1, ARGLU1, MRPL14, RAN, CCT7, FAM120A, CD2BP2, YTHDF2, RIOK2, ILKAP, RPL38, LAMP2, VAMP3, TAGLN2, TTC1, NUFIP2, METAP2, ARHGAP29, PTPN11, R3HCC1, WBP11, HNRNPD, ATP6V1G1, GLRX5, SPATS2, SYF2, CALR, DDX46, CSE1L, TP53BP1, GDI2, RYBP, ZFAND6, PSME3IP1, PRDX2, RBMXL1, XPC, ELOC, PLD3, LARP7, CSRP2, IK, MCM3, PSMA4, TCEA1, PRNP, LDHB, CAD, AKT1S1, ANKRD11, SRPK1, HSPH1, CCAR1, PRKCSH, YY1, YARS1, NONO, RPS19, HNRNPK, CAPG, RBM26, SP100, UBTF, SGTA, NUMA1, TPD52L2, HNRNPA3, TMED7, LYAR, CEBPB, NSUN2, PLAUR, SUB1, RUVBL1, CSTF2, CHMP4B, PSMD2, EPB41L2, PUM2, SRSF5, ERH, HSP90AA1, LSM2, PKP2, PSPC1, C1orf52, TMEM106B, ZC3H10, NOP58, ATP1B3, CSRP1, SNAP23, PLPBP, MDK, ZC3H8, RALY, SDAD1, ADAM9, ANXA1, NDUFS6, DRG1, PNN, RBM15, MT1X, TXNL1, BCLAF1, RPL7A, NOA1, HELQ, NUP153, BOD1L1, FXR2, HSP90AB1, GNB1, RPS8, SND1, RPL4, TOP2B, UQCRC1, RPS18, G3BP1, ENO1, SLC38A2, SRSF8, RNH1, MRPL10, TOP1, ACTN4, RPL8, MICB, YBX1, SRSF9, IPO7, DBNL, NDUFA8, RPS7, CAPRIN1, KARS1, FAS, BTF3, IMPDH2, DSC1, PDLIM1, PAICS, TSTD1, UNK, MAL2, UIMC1, ACTB, PFN1, BLM, MYH9, R3HDM2, RPL7, CCDC12, SP1, PDIA6, GNS, FNBP4, KIF4A, SUGP2, FARSB, LTBP4, ZNF646, RPS17, ADAM17, DYNC1H1, SNRNP200, SIRPA, RPL18A, S100A8, JUP, ACTR3, SPINT1, RPL30, SKP1, EIF3G, P4HB, FABP5, YLPM1, THUMPD1, EIF3I, MIA3, CCDC97, CD44, RPS2, PPP2R1A, ANXA4, TMX1, CLIC1, CSDE1, EIF4B, GRB2, RPS6, NUTF2, UBE2V1, SNRNP70, TFRC, SDC4, NDRG1, ITGA3, IGF2BP3, LIMD1, POLR3G, FHL2, TARS1, STIP1, RPL23A, CBX1, TXLNG, VAT1, PKM, TPM3, SLC1A5, HEXIM1, AHNAK, LSG1, TUFM, RSRC1, AATF, CD40, CTNNA1, SLTM, RPL7L1, IRF2BPL, RBM33, RPS20, EIF2AK2, FLNA, PSMD7, RPL22L1, KLF5, TMED9, EGFR, OLA1, RP9, MAPT, STAU2, SF3B6, CHD4, CCDC86, DFFA, PPIF, DDX54, CDC42, NOC3L, ANKHD1, SFSWAP, LSM14B, SF3B4, RIOK1, NOSIP, PGD, PABIR2, NOTCH3, ATXN2, SLC39A10, H1-2, RPRD2, VAPA, FASN, WTAP, RAB3GAP2, JPT1, GPR107, MCM4, NFKB2, EVPL, RPS27, DAZAP1, YWHAH, CDH3, ANLN, SON, PRPF4, RCN1, NUDCD2, SLIRP, DDX17, CD55, HSPA5, PDLIM5, ATP5F1B, RTF1, RPL22, IGF2BP2, DIDO1, CCDC9, ISCA2, GNAI2, TIAL1, EBNA1BP2, CNN3, YTHDC2, SET, FTH1, ERICH5, CCT5, GPRIN1, MTHFD1, TCOF1, SH3BGRL3, PTGES3, ZMYM3, EIF4EBP1, SEC62, CLTC, GART, COX5A, PREP, NOL3, ITPRID2, LTBP3, PABPC1, RBM5, ZCCHC8, PVR, MRPL42, PSMA6, TCP1, FHL3, PAFAH1B3, DUT, MAP4, ATIC, ITGB4, PPP1R12A, FUS, PARK7, MRPL13, TIA1, YWHAZ, SHMT2, PFN2, SETD2, RPL3, PPP5C, MRPL50, DLD, PA2G4, MRPS18A, ALDH1A3, MEX3D, F3, SDE2, CD320, NDUFA2, AIP, HADHA, LARP1, LSM8, LARP4, TSSC4, HNRNPA1, EIF4H, TUBA1C, PRPF38B, XRCC5, USP36, ERI1, TWSG1, HNRNPM, DDX6, SRP68, NELFE, RBM19, MYO5A, MAPRE1, PSMC5, BOLA2, RBMX2, ZNF512

Column: 41592_2024_2181_MOESM4_ESM.xlsx-Dataset_2-Unnamed_6
Genes (406): ASNS, TRIM25, SETX, FAT1, ALDH18A1, RBMX2, MCM7, ZC3HAV1, HNRNPL, RPL34, SPEN, CHD1, PA2G4, SUPT5H, FLNA, HSPA9, SFPQ, KPNA2, NPM1, LRPPRC, LMNA, PTBP1, PKP3, CCT3, PFKP, IGF2BP3, FTSJ3, ACTG1, LRRC47, ADRM1, NUFIP2, ZNF326, HNRNPA3, CSTF2T, HCFC1, ARHGEF2, COPG1, PUM2, DSG1, RPL7, EGFR, RPS25, FKBP10, PDIA4, SUPT16H, SRSF11, KPNB1, CCT2, POP1, RPL19, ALDH9A1, NONO, DPYSL2, LASP1, DIDO1, EEF2, SF3B3, UPF1, CAPRIN1, CTNND1, NUP155, TRIM28, AKAP8, LRBA, KRT18, HSPH1, GNL3, RBM10, MYBBP1A, GYG1, UBA1, BUB3, RPL37, ACAT1, NFKB2, ELAVL1, NOP2, HNRNPU, SLC12A2, ADAR, RPS11, DHX9, PABPC1, RPL5, MAGEB2, RPL18, HNRNPR, EIF4G2, ESRP1, POLDIP3, RPL11, EDC4, SND1, EBNA1BP2, PDIA3, U2SURP, TRA2A, EIF4B, TFRC, AARS1, KHDRBS1, CEP131, ABCF1, CLIC1, CHD4, PCBP1, SLC7A5, CAD, GOLM1, IGF2BP2, HNRNPA2B1, DDX17, ITGB1, PRRC2C, RPL8, PABPC4, DNAAF5, RPL24, CNBP, RPL3, SRRM2, MTDH, NKRF, SNRNP70, GNL3L, EZR, YTHDF3, SRSF2, EIF3A, ATXN2L, HNRNPM, CNOT1, HNRNPH3, APEH, CDCP1, BAG6, PRRC2A, ESF1, SHTN1, AKAP12, TOP1, SF1, VCAN, SF3A3, CD44, RPS8, RPL13, TIAL1, THRAP3, BCLAF1, RACGAP1, HNRNPUL2, HNRNPH1, NOLC1, ANKHD1, UBAP2, HDLBP, CHERP, GTF2F1, TCOF1, HNRNPC, AGAP3, ZNF638, TRAP1, SDAD1, RPSA, PTK7, MAPK1, AHNAK, SMN1, PPAN, HSPD1, VDAC2, RSL1D1, ACOT7, RPL7A, YBX3, SLTM, ALCAM, LDHA, USP36, PRDX1, DSP, SEC16A, ACLY, RPS2, RARS1, EVPL, ZNF622, NUCLEOLIN, DDX54, RPL4, PKP2, SRSF7, ZFR, CSPG4, MTHFD1, ATXN2, DHX30, RPS16, LUC7L2, NUMA1, CCT4, SMARCA4, MCM5, MKI67, DYNC1H1, PMPCB, GPATCH4, PDCD11, DDX3X, PKM, RRP1, NUP210, EXOSC10, QTRT1, HNRNPA0, MATR3, NOL7, SNRNP200, NSRP1, CCT8, HSPA4, NOP58, EIF5B, GAPDH, ITGA2, ATP5F1A, PAF1, SLC1A5, RALY, PPIA, LARP4, WDR43, PRPF40A, ALDOA, SYNCRIP, CELF1, NSUN2, RPS7, AKAP8L, CCAR2, CTNNB1, MVP, RPS3, RRP1B, RPL27A, LAMP1, LMNB1, HSPA8, PTGFRN, HNRNPH2, RUVBL2, SON, DSG2, GIGYF2, TRMT1, DDX42, CSDE1, RPL30, RACK1, SART3, PGK1, RPS5, SERBP1, IQGAP1, TSR1, EIF2S1, ACIN1, GSR, ENO1, RBBP6, DHX15, PABPN1, CLTC, FMR1, HNRNPF, TCERG1, CSTF2, EIF4A3, SURF6, TARDBP, RBM14, ITGB4, EEF1B2, RPS3A, RBM34, SRRT, BPTF, VARS1, ZRANB2, FARSB, NASP, RPL6, BSG, OTUD4, UGDH, FARSA, EPCAM, MDH2, DDX20, FUBP1, HP1BP3, HSP90AB1, DDX21, RPS24, GNS, GCN1, SLC3A2, PRRC2B, GLG1, PSMA3, SART1, P4HB, PRKDC, HSPA5, FASN, ANP32A, ZC3H13, PCM1, PARP1, HNRNPA1, TWF1, ANP32E, MACROH2A1, POLR2A, RAN, ITGA3, PUM1, MYH9, EIF3J, MCM2, TKT, HNRNPK, PHGDH, KHSRP, ATP6V1A, FLNC, TARS1, THUMPD1, DDX5, DDX23, DCD, TDRD3, GRSF1, RPL15, RBM25, HSP90B1, FIP1L1, DDX56, ETFB, LAP3, MOV10, PDCD6IP, LARP7, NEMF, MAP4, ITPRID2, UBTF, SSRP1, ATP5F1B, MRPL43, H1-0, EPHA2, PNN, MCM3, CDKN2AIP, HSP90AA1, RBM28, ANXA3, CALML5, DCBLD2, ITGA6, TLN1, DDX46, SAFB, DDX50, PPM1G, LGALS3BP, TRA2B, LARP1, TPR, LMNB2, DKC1, RPS6, FAM120A, RPL18A, CTNNA1, CAPZB, NOP56, YBX1, RBM39, PLEC, EPRS1, RPS14, RRBP1, ESRP2, JUP, EIF4G1, TES, BMS1, UTP3, RPL29, SRSF6, DEK, FUBP3

Column: 41592_2024_2181_MOESM4_ESM.xlsx-Dataset_3-Unnamed_6
Genes (1014): KIF11, UPF1, PAICS, SLC7A5, RUVBL2, PUF60, GAPDH, LARP4, CTPS1, RPS15, SSBP1, CSRP1, PLCB3, CDC37, EPB41L2, DDR1, MAL2, RPL4, WDR75, EIF5B, GEMIN5, SPINT2, NEMF, EEF2, PDCD11, RBM47, CNOT12, MISP, NAA40, ALCAM, CELF1, LEO1, FLNA, FASN, ZC3H14, LIMA1, CD109, ATRX, DNAJC21, MCM6, GNL1, BYSL, LTA4H, EIF2B4, HDLBP, OGT, LSR, MAPRE1, SART1, NAA25, TRIM28, ALDOA, ANP32B, FKBP4, GSPT1, RPS3, MTREX, CCT3, CDC20, SLC29A1, ABCC1, PDLIM5, SRSF1, SRRM1, RPS16, TRIM25, PKM, TBL3, DIDO1, MDH2, IARS1, EIF3D, RPS9, ATP5F1A, RPL18, YTHDF2, PRDX2, ADH5, CSPP1, HNRNPH1, TBC1D31, RNMT, HLA-A, DCAF8, U2AF2, UBR4, PEPD, YTHDF3, GPI, RBM25, PHGDH, RPS11, UBAP2, PTMA, AP3D1, RO60, CCT7, CANX, DDX21, HECTD1, CACTIN, DTL, MYH9, VPS51, PDAP1, DSG2, AHCY, JUP, IGF2BP3, RACGAP1, NAA15, EEF1D, RCC1, MRPS5, IMPDH2, RPL17, RBM17, PAF1, BOD1L1, AURKB, AKAP17A, SKP1, M6PR, RBMS2, ACTN4, RPL11, IGHMBP2, CAPZB, HNRNPH2, MRPS18B, RPL31, INSR, TNRC6B, UPF3B, PUM1, ALDH9A1, TRAFD1, PABPC4, DDX5, CTR9, RPL8, LDHB, LUC7L3, RARS1, HP1BP3, DHX15, LSM12, MSN, FABP5, UACA, SF3B4, BAIAP2L1, TGOLN2, PSMB7, R3HDM2, PNN, ELAC2, GPC1, RTF1, ITGB1, NUFIP2, ADAM17, MAGED2, ENO1, GRSF1, KPNA2, VCPIP1, NUMA1, COPG1, CNBP, LAMC1, CEBPZ, FLNC, ITPRID2, GCN1, ABCF1, PDS5A, PPME1, CCAR1, FLVCR1, RPL28, TASOR2, ZC3H13, PTGFRN, KRT18, EPRS1, CWF19L1, SERBP1, PTBP1, SCAF1, EDC4, G3BP1, XPO5, DDX56, LRPPRC, PUM2, RALY, PRPF19, MTDH, XRCC6, NPM1, USP9X, FRG1, MBNL1, METAP2, ALDOC, ERP44, CKAP5, HDGFL2, SURF6, IL18, DHX9, NDUFS1, WDR1, SRSF2, GTF2F1, SUPT5H, EIF4B, NUP210, CDK12, NUDT16L1, CKAP4, SFPQ, ESRP2, KTN1, UTP6, BSG, NOP53, LSM8, TNPO1, H1-0, CCT5, PDIA4, DKK1, ZC3HAV1, RPS25, SUCLG1, DDX27, ABCF2, HNRNPA0, RPL12, ACTR3, YTHDC2, TARS1, VCL, HELZ, KPNB1, RNH1, OGA, SF3A3, ZC3H11A, ITGB4, RRP1, MET, DDX17, ANP32E, ITGA6, SSRP1, RPS15A, NCAPD2, PRPF40A, SF3B2, CAD, TXLNG, RBMX2, HSP90AA1, HMGN1, SHTN1, NSRP1, FUBP1, TUBA4A, RSF1, RPL34, PHB1, AHNAK, MIA3, CAST, PTK7, ATG9A, NSA2, ZNF428, TKT, PROCR, HNRNPR, GSTP1, PLIN3, RPS8, PLEC, TENT4B, USP10, HNRNPM, TRMT1, ESRP1, ALMS1, CPSF7, CSTF2, MAGEB2, UTP11, MAP4K4, CARS1, TNRC18, PSMD2, NONO, RPL3, GOT1, SMURF2, SNW1, SMN1, SF1, PTPRG, ANXA5, EPHA2, EDC3, SLC1A5, LAMB1, RACK1, ATXN2, YBX1, EPCAM, ODF2, GART, GNL3, DSP, HCFC1, TASOR, ADAM15, PPAN, FDXR, RRP36, DDX42, GNL3L, PRMT5, MARCKSL1, SLC12A2, GPR108, WDR43, GNS, CFL1, ATXN2L, HYOU1, STRAP, WWP2, PSMG1, TPR, NUDC, EIF2S1, RRP9, DGCR8, PARP1, SEC16A, FLNB, DNAJA1, HAT1, TIA1, MDK, TLN1, HSPD1, ALDH18A1, HNRNPU, HNRNPUL1, WDR12, ITGA2, EIF4H, PRRC2B, GMPS, CNDP2, SRSF3, PPIB, CDH3, RANBP2, PODXL, ROCK2, CUL1, TRA2A, SRSF9, RPL36AL, CAPRIN1, GPC4, ANKHD1, CHORDC1, AAMP, KIF5B, ATF7IP, SLC3A2, DAZAP1, RPL13, TARDBP, UBA1, EXOSC10, RPL7A, LRBA, GOLM2, PDIA6, TOP2A, EGFR, BRD2, RPL18A, KMT2A, CHERP, TMX1, CDK11B, POLR2B, PCBP1, MTAP, LRRC59, ESF1, LDLR, DDX20, PDCD6IP, MRPL43, UNK, RPL27, PXN, GANAB, LMNB1, TXNDC5, RRP15, P4HB, ZNF326, ZC3H15, PSMC1, RIF1, SON, YTHDC1, GOLM1, ATP2A2, MDN1, TBL2, RBM4B, MEX3C, TES, EREG, CDC73, CD44, HSPA4, GYG1, TFRC, RBM34, BUB3, APMAP, NSUN5, USP5, DDX28, CBX3, BOP1, HARS1, VASP, ATP2B1, ASPH, MKI67, YWHAG, IPO5, FSCN1, EIF4A3, RBM6, GIGYF2, PRDX5, CNOT1, EVPL, ARHGEF2, ARGLU1, CCNL1, UNC45A, HNRNPH3, SMU1, GPATCH4, RIOK3, TMPO, PRDX1, PPM1G, YLPM1, ITPR3, CHAMP1, AHCTF1, RAD18, ARL6IP4, PRPF38B, AKAP8L, RPS13, WDR6, COPA, SETD1A, MOV10, ITGAV, EIF2D, MRPL1, HNRNPL, HSP90AB1, MCM3, CENPF, LARP4B, BCLAF1, BOLA2, PRRC2C, WDHD1, GTF3C4, GSR, PRRC2A, PLXNB2, YWHAQ, NOC2L, EIF2A, SNRNP70, SYNCRIP, HEATR1, RPS4X, PFKP, PKP2, FAT1, PPP2R2A, CEP131, SPATS2, TUFM, KIF21A, SPEN, GOLGA2, EZR, RPS3A, PRPF38A, LUC7L, MYBBP1A, MYO1C, C1orf35, ALDH1A3, HUWE1, IGF2R, CARM1, SRP68, AGO2, DYNC1I2, NSUN2, DNAJA2, ILF3, RPS6, LGALS1, TOP1, CDCP1, EEF1G, MYH14, NUDCD1, NAP1L4, RPS19, EWSR1, RPS21, SHMT2, NIFK, ARCN1, RPL22L1, TP53BP1, ACTG1, HNRNPK, YWHAE, RPL6, EFTUD2, NMD3, AKAP8, GTSF1, FASTKD2, AP3B1, CCDC137, ASCC3, HNRNPUL2, DDX54, ATP5F1B, XRN2, RAB1A, DNMT1, RRP12, LTV1, LSG1, SORD, GTPBP4, PCM1, GTF3C5, NFX1, PPP2R1A, NASP, FBXW11, UTP14A, NOLC1, JMJD6, TWF1, DKC1, RPL19, CEP72, KLHDC4, UTP18, RPL5, TAF15, SFN, HSPA5, AKAP9, SRSF6, FUBP3, CLU, ADAM9, WDR36, CTNND1, NOTCH1, SARNP, PPP1R12A, CLTC, ANKRD17, SNRNP27, RRM2, LAMP1, POLR2A, THUMPD1, KARS1, LYAR, PLPBP, FNBP4, ZYX, SRRM2, EBNA1BP2, NUDT5, PGK1, WDR33, CDC42, NHERF1, MINK1, NKRF, CLUH, STAU2, PSMC5, SUN1, WDR46, RPL10A, SLC19A1, FAM3C, BAZ2A, SDAD1, RAVER2, CSPG4, DNTTIP2, AKAP12, PKP3, LAP3, RPL24, CCT6A, GPHN, FKBP10, DDX18, HTATSF1, ADAR, CHEK1, RUVBL1, MRPL37, CWC22, SLTM, SRRT, USP8, KIF1B, CCDC59, MYOF, CLIC1, SACK1D, SAFB, HMGA2, LUC7L2, SART3, NOTCH2, CCDC9, MEPCE, APEH, CHD4, RPL36, NFXL1, EIF3G, CCDC124, NMT1, EIF3A, ACOT7, SUGP2, RAB10, PABPN1, RNPS1, OGFR, R3HDM1, TRAP1, PHPT1, ACIN1, LRRFIP1, MATR3, SRSF11, KDM3B, WDR3, RBM39, DCTN1, TCF25, SEC62, FAM120A, RPS5, USP7, MYO6, CPT1A, RPL14, TRIP12, PRPF8, FARSB, UBTF, RPA1, FAM76B, HSP90B1, EIF3J, RPSA, CHAF1A, TRIP6, SF3B3, SECISBP2L, PPAT, ELL, GNAI1, HIRIP3, HSPH1, CCDC14, QTRT1, CPSF6, PDP1, SLU7, ELAVL1, EIF4G2, CLK2, ALKBH5, THOC2, SETD2, THRAP3, FIP1L1, PSPC1, SORL1, MPHOSPH8, MBD1, PSIP1, GRN, USP36, CAND1, RPL7, DBN1, ABCC4, SF3B1, DARS1, TPI1, PRKDC, BAZ1B, HNRNPC, MCM5, YWHAZ, RBM15, NARS1, UTP20, PWP2, BLM, LGALS3BP, KHDRBS1, H1-2, NOL7, LMNB2, CALML5, TNNC2, NOB1, HNRNPD, RPL9, SSX2IP, PPIL4, RBM26, DHX30, RPL10, SUPT6H, EIF6, RBM19, OFD1, SNRPD3, UTP25, SLC12A6, ITGA3, TCP1, SMARCA4, STIP1, XRCC5, RAB5C, CSDE1, GNL2, PATL1, KIF2C, RPN1, CAPZA1, HSPA8, RRP1B, CSE1L, APC, LDHA, DYNC1H1, PCBP2, SMTN, COIL, NPEPPS, FMR1, SMC4, VCP, SPTBN1, DNAAF5, MALT1, CDC5L, FANCD2, HNRNPF, TPD52L2, C8orf33, CEP350, RAVER1, MFAP1, AATF, CCT4, DNAJC10, ZC3H4, CS, CAP1, NRDC, PGP, DDX24, SRP72, HNRNPA3, PES1, MAK16, SF3A1, MTHFD1L, UQCRC1, PDIA3, CD55, DHX37, STAU1, ATIC, ZRANB2, MDH1, CEP170, PKN1, RPS12, STT3B, ID1, KIF4A, TCOF1, LRRC47, CCT8, RPL23A, EIF4ENIF1, NOP2, PTGES3, AARS1, NAT10, DEK, ARIH1, ILKAP, IPO4, FTSJ3, ELP1, CCAR2, MICB, DCBLD2, DHX29, MT1X, MAP4, RPL29, MTHFD1, HSPA9, PRP4K, CHD2, POLRMT, POP1, NOC3L, KHSRP, VARS1, ILF2, PSMC2, TSR1, MCAM, SLC39A10, TXNL1, SRSF5, GRIPAP1, TPX2, HNRNPA2B1, CKB, UTP15, SSB, RRBP1, NOP56, PRDX6, ACLY, RPL22, F11R, DDX1, ATAD2, GOLGB1, RRS1, TRMT10C, DENR, RFC1, SYNE1, RPL30, CASC3, NEDD1, HMGB2, CTNNB1, SNRNP200, ANLN, RBM28, EML4, PSMB6, TUT7, PEBP1, CHD1, RPF1, UGDH, HERC5, SCAF11, YARS1, RPS2, NUP85, RPS24, NOL10, CTNNA1, LASP1, IWS1, PDIA5, PSAT1, BMS1, S100A8, NCBP1, DDB1, SPATS2L, LMNA, LAMA5, RCC2, PTCD3, DDX46, UBAP2L, KIF23, MACF1, IPO7, YBX3, NOM1, MTUS1, RBM4, CAPN1, RBM14, LARP1, ATP1B1, DRG1, FLII, RAN, LARP7, HABP4, SLC25A3, TRA2B, DNAJC2, UBE2O, SRPK1, ANP32A, IPO9, DDX31, MDC1, TNRC6A, EDF1, CCT2, TMA16, VDAC2, NUCLEOLIN, RPL27A, OAS3, NOP58, RBM10, RSL1D1, IGF2BP2, RPL23, STRN4, CCNL2, CDKN2AIP, RPS7, KRI1, EIF3E, ZFR, UHRF1, CNOT3, SND1, ZNF622, HDGF, TIAL1, DDX23, RBBP4, ZNF638, GLG1, IQGAP1, ADRM1, G6PD, EIF3B, ANXA1, RPS18, U2SURP, DCD, PA2G4, EIF3L, MRPS18A, CTSD, FXR1, PMPCB, SMARCA5, RBMX, FARSA, ITGA5, TXN, SUPT16H, CTTN, EIF4G1, SLC25A5, BPTF
